Gene lists read by software from the paper's tables and supplementary files (Rummagene). Names were converted to human gene symbols, whatever the organism studied; row order is not kept.

Genes (7): PRKACA VWF CD36 PLCG1 PRKCA ITGA2 ADAMTS13
Column: 41598_2023_36891_MOESM1_ESM.pdf-0-Effector
Caption: Full-length review of these articles identified pathophysiological motives reported to drive TMA (Supplementary Table **S1**)  Supplementary Information

Genes (10): HYAL2 CR1 CFI GP6 C3 CD46 HLA-DRB1 CFH CD55 C5
Column: 41598_2023_36891_MOESM1_ESM.pdf-2-Unnamed_2
Caption: Full-length review of these articles identified pathophysiological motives reported to drive TMA (Supplementary Table **S1**)  Supplementary Information

Genes (7): THBD CFHR1 CFB CFHR4 PIGA CFHR3 SELP
Column: 41598_2023_36891_MOESM1_ESM.pdf-3-Unnamed_2
Caption: Full-length review of these articles identified pathophysiological motives reported to drive TMA (Supplementary Table **S1**)  Supplementary Information

Genes (5): CFHR4 CFHR3 PIGA CFHR1 CFB
Column: 41598_2023_36891_MOESM1_ESM.pdf-3-Unnamed_3
Caption: Full-length review of these articles identified pathophysiological motives reported to drive TMA (Supplementary Table **S1**)  Supplementary Information

Genes (6): CBS CUBN TCN2 MTR CD59 AMN
Column: 41598_2023_36891_MOESM1_ESM.pdf-5-Unnamed_2
Caption: Full-length review of these articles identified pathophysiological motives reported to drive TMA (Supplementary Table **S1**)  Supplementary Information

Genes (12): MTHFR PLG VEGFA PRKCA SERPINF2 THBD PPP3CA MMACHC DGKE A2M PROC CPB2
Column: 41598_2023_36891_MOESM1_ESM.pdf-6-GIF
Caption: Full-length review of these articles identified pathophysiological motives reported to drive TMA (Supplementary Table **S1**)  Supplementary Information

Genes (7): F9 KNG1 KLKB1 F11 KLF2 ASRGL1 F12
Column: 41598_2023_36891_MOESM1_ESM.pdf-7-APOH
Caption: Full-length review of these articles identified pathophysiological motives reported to drive TMA (Supplementary Table **S1**)  Supplementary Information

Genes (5): KLF2 KNG1 NR4A3 NR4A1 KLKB1
Column: 41598_2023_36891_MOESM1_ESM.pdf-7-APOH_1
Caption: Full-length review of these articles identified pathophysiological motives reported to drive TMA (Supplementary Table **S1**)  Supplementary Information

Genes (12): PLAU TFPI HYAL2 F2 FGG SERPINC1 AGT FGA F3 FGB PLAT F7
Column: 41598_2023_36891_MOESM1_ESM.pdf-8-F10
Caption: Full-length review of these articles identified pathophysiological motives reported to drive TMA (Supplementary Table **S1**)  Supplementary Information

Genes (7): THRB PLAT HYAL2 SERPINE1 SLC25A6 TF TFPI
Column: 41598_2023_36891_MOESM1_ESM.pdf-8-FA10
Caption: Full-length review of these articles identified pathophysiological motives reported to drive TMA (Supplementary Table **S1**)  Supplementary Information

Genes (29): F7 SCN5A PPIF F5 PPP3CA CHRM1 F10 F9 KLK1 FN1 PPP3CB MAP4 CHRM2 F8 PPP3R1 SELP FKBP1A BCL2 PPP3CC SLC6A3 F2 MAP2 SLC6A2 VEGFA SLC6A4 TUBB1 KNG1 PPIB PPP3R2
Column: 41598_2023_36891_MOESM1_ESM.pdf-12-Drug
Caption: Full-length review of these articles identified pathophysiological motives reported to drive TMA (Supplementary Table **S1**)  Supplementary Information

Genes (35): ITGA2B GP1BB IFNAR2 CHEK2 IMPDH2 MTOR BRCA1 PDGFRB MSH6 GP9 GP1BA FLT4 IMPDH1 KDR JUN CASP3 TUBA4A C5 FLT1 TP53 FKBP1A ITGB3 ADA POLA1 HRAS SELP PDGFRA KIT RRM1 CSF1R IFNAR1 TYMS CASP8 FLT3 TUBB
Column: 41598_2023_36891_MOESM1_ESM.pdf-13-FKBP1A
Caption: Full-length review of these articles identified pathophysiological motives reported to drive TMA (Supplementary Table **S1**)  Supplementary Information

Genes (35): KIT IL2RA OPRM1 PDGFRB TOP2B NR3C1 BRCA1 EPHA2 OPRD1 PDGFRA LYN MSH6 TNFRSF1B FGR BLK YES1 IFNAR2 IMPDH2 ADRA2A PSMB5 FRK TOP2A TP53 HCK ADRA2C ABL1 CHEK2 SRC FYN ADRA2B P2RY12 TOP1 LCK IFNAR1 IMPDH1
Column: 41598_2023_36891_MOESM1_ESM.pdf-14-TNFRSF1A
Caption: Full-length review of these articles identified pathophysiological motives reported to drive TMA (Supplementary Table **S1**)  Supplementary Information

Genes (39): PTGS1 FGF1 FGFR3 POLB MS4A1 ERBB2 LCK DHFR PTGS2 KDR TOP2B PLG FLT4 PGR EGFR DHODH VEGFA IL2RA RAF1 POLR1A POLR2A TOP2A GART EDNRB PDGFRA BRAF TYMS CSF1R IMPDH1 TNF IFNAR2 KIT FLT1 ITK ESR1 FDPS EDNRA IFNAR1 PDGFRB
Column: 41598_2023_36891_MOESM1_ESM.pdf-15-PDGFRB
Caption: Full-length review of these articles identified pathophysiological motives reported to drive TMA (Supplementary Table **S1**)  Supplementary Information

Genes (18): TUBB1 PARP1 TYMS MAP4 TUBB3 BCL2 KIT FLT3 PDGFRB FLT1 MAP2 ATP4A IFNAR1 MAPT PTGS1 RET PTGS2 IFNAR2
Column: 41598_2023_36891_MOESM1_ESM.pdf-16-KDR
Caption: Full-length review of these articles identified pathophysiological motives reported to drive TMA (Supplementary Table **S1**)  Supplementary Information

Genes (7): F2 F11 F9 GP1BA GP9 F10 GP5
Column: 41598_2023_36891_MOESM1_ESM.pdf-18-GP9
Caption: Full-length review of these articles identified pathophysiological motives reported to drive TMA (Supplementary Table **S1**)  Supplementary Information

Paper: PMC10284911
